Gene lists read by software from the paper's tables and supplementary files (Rummagene). Names were converted to human gene symbols, whatever the organism studied; row order is not kept.

Genes (11): CARD9, CFH, HLA-A, HLA-DQB1, HLA-DRB1, HORMAD2, MPDU1, MTMR3, PSMB8, TNFSF13, VAV3
Column: 12026_2017_Article_8947.nxml--Gene
Caption: For each of the recruited subject, a total of **2**  Association of 23 SNPs with the risks of IMN in a Chinese populationHLA-DQB1/HLA-DQA1HLA-DRB1HLA-DQB1PSMB8HLA-AVAV3CFHCFHR3-CFHR1 deletionHLA-DPB2/HLA-DPB1HLA-DPB2DEFACARD9ITGAM/ITGAXTNFSF13MPDU1MTMR3HORMAD2

Paper: PMC5613054
